Paper: PMC9279718
Source: Rummagene, which extracts columns of genes from supplementary tables. Genes are given as human symbols even where the study used another organism, and not in the table's order.

Column: mmc1.docx-1-Protein
Caption: Multimedia component 1
Genes (34): H1-3, RPL6, HNRNPH2, H2BC5, MACROH2A1, RBBP7, NOLC1, MPHOSPH10, HNRNPU, HNRNPA3, RBBP4, RPL4, RPS3, HNRNPF, HNRNPK, H2AC11, HNRNPH1, HNRNPD, SUV39H1, HNRNPR, H4C1, FBL, HNRNPC, PHF6, HNRNPM, HNRNPDL, HNRNPA2B1, HAT1, RPS2, RPL5, RPSA, RPL3, HNRNPA1, HNRNPAB
